Paper: PMC11536040
Source: Rummagene, which extracts columns of genes from supplementary tables. Genes are given as human symbols even where the study used another organism, and not in the table's order.

Column: NIHMS2025323-supplement-1.pdf-17-Unnamed_0
Genes (22): LGALS9, TNFRSF8, TNFSF18, CD70, TNFSF15, VSIR, CD80, CD274, HAVCR1, TNFRSF9, ICOSLG, PVR, PDCD1LG2, NECTIN2, CD48, TIMD4, SLAMF1, CD86, TNFSF4, TNFSF14, CD40, NECTIN3
